Paper: PMC8990373
Gene lists read by software from the paper's tables and supplementary files (Rummagene). Names were converted to human gene symbols, whatever the organism studied; row order is not kept.

Column: bloodBLD2021013442-suppl2.xlsx-Progenitor-like_blast-GeneName
Caption: Click here for additional data file
Genes (62): ANXA1, ARPP21, BIN1, BTNL9, C1QTNF4, CCN2, CD69, CD74, CD79A, CFLAR, CLN8, CTSH, DAPL1, DYNC2I1, EVA1B, FKBP5, FTH1, FTL, FUS, GSN, HLA-A, HLA-DPA1, HLA-DRA, HLA-DRB1, HNRNPU, HSP90AB1, ID2, IFRD1, IGFBP7, IGLL1, IL7R, IRAG2, KLF9, LMNA, LMO4, LY6E, NFKBIA, NR3C1, OGFRL1, P2RX5, PPP1R14A, PRDX1, PROM1, PTH1R, REN, RHOBTB3, RUNX2, SAP30, SFPQ, SMIM3, SP9, SPATS2L, SPON2, SRGN, SUPT3H, TARS3, TCF4, TMSB4X, TNFRSF18, TNFRSF4, TUBA4A, VIM

Column: bloodBLD2021013442-suppl2.xlsx-Pre-pro-B-like_blast-GeneName
Caption: Click here for additional data file
Genes (50): ARPP21, BIN1, BTNL9, C1QTNF4, CCN2, CD24, CD53, CD69, CFLAR, CLN8, CST7, CTSH, DAPL1, DYNC2I1, EVA1B, FKBP5, GSN, IFITM2, IGFBP7, IGLL1, IL7R, IRAG2, IRAK3, KLF9, LY6E, NFKBIA, NR3C1, NRIP1, OGFRL1, P2RX5, PLCG2, PPP1R14A, PROM1, PTH1R, RHOBTB3, RPS4Y1, RUNX2, SAP30, SERPINB1, SLC44A1, SMIM3, SP9, SPATS2L, SPON2, SUPT3H, TARS3, TMSB4X, TNFRSF18, TNFRSF4, TUBA4A

Column: bloodBLD2021013442-suppl2.xlsx-Pro-B-like_blast-GeneName
Caption: Click here for additional data file
Genes (141): AHNAK, AIF1, APEX1, APRT, ARL2, ARL6IP5, ATP5ME, ATP5MF, ATP6AP2, ATP6V0E1, ATRX, BTK, CAPG, CCDC85B, CCNA1, CCNL1, CD48, CD53, CLEC11A, CLTA, COMT, COX7B, COX7C, CYBA, DAD1, DDX3Y, DKC1, DNTT, EIF1AX, EIF2S2, EIF5B, FKBP5, FLNA, FOSB, GADD45B, GLIPR1, GPM6B, GSTP1, HCST, IDH3G, IFRD1, IGBP1, IGFBP7, IGLL1, ITM2C, JUNB, LGALS1, LST1, MACROH2A1, MAP7D3, MCTS1, MSN, MT-ATP6, MT-ATP8, MT-CO1, MT-CO2, MT-ND1, MT-ND2, MT-ND3, MT-ND4L, MT-ND5, MYC, NAA10, NBDY, NDUFA1, NDUFB11, NKAP, NR3C1, PDHA1, PGK1, PLCG2, PLP2, PPP1R15A, PSMA7, PYCARD, RAB8A, RBIS, RPL10, RPL10A, RPL13, RPL22L1, RPL23, RPL27A, RPL31, RPL34, RPL35, RPL35A, RPL36, RPL36A, RPL37, RPL37A, RPL38, RPL39, RPL7A, RPS12, RPS14, RPS15, RPS18, RPS19, RPS2, RPS21, RPS26, RPS27L, RPS28, RPS29, RPS4X, RPS4Y1, RPS8, S100A10, S100A11, S100A4, SEM1, SERPINB1, SH3BGRL, SH3KBP1, SLC25A5, SLC25A6, SMS, SNRPF, SSB, SSR4, STING1, TASL, TBCA, THOC2, TIMM8B, TIMP1, TKT, TMSB4X, TOP1, TPPP3, TRAF3IP3, TXN, TYROBP, UGT3A2, UXT, VAMP8, VCAN, VIM, VMA21, VPS28

Column: bloodBLD2021013442-suppl2.xlsx-Pre-B-like_blast-GeneName
Caption: Click here for additional data file
Genes (34): ACTG1, AFF4, ANXA2, CD99, CDKN2C, CLEC2B, CLIC1, DDIT4, DDX24, DDX3Y, DUSP1, FOS, GAPDH, H1-2, H1-3, H1-4, IGLL1, LGALS1, MPPED2, MS4A6A, MT-CO1, MT2A, PCDH9, PRDX1, RPL7, RPLP1, S100A10, S100A4, SBDS, TAGLN2, TCL1A, TRA2B, VPREB1, WASF1

Column: bloodBLD2021013442-suppl2.xlsx-Immature_B-like_blast-GeneName
Caption: Click here for additional data file
Genes (281): ACTB, ACTG1, AHNAK, ALOX5AP, ANXA1, ANXA2, ARF1, ARHGDIB, ARL6IP5, ARPC3, ARPC5, ATP5F1A, ATP5F1B, ATP5F1C, ATP5F1D, ATP5MC2, ATP5MC3, ATP5MG, ATP5MJ, ATP5PB, ATP5PO, B2M, BAALC, BCL11A, BIN1, BLK, BRI3, BRK1, BST2, BTF3, C1QBP, C1QTNF4, CACNA2D4, CALM2, CAP1, CAPG, CAPZB, CAST, CBX4, CCN2, CCNA1, CCT3, CCT7, CCT8, CD24, CD44, CD53, CD63, CD69, CD79A, CD81, CD9, CD99, CDKN2C, CFL1, CLEC14A, CLEC2B, CLIC1, CLTA, CMTM3, CNBP, CORO1A, COX4I1, COX6A1, COX6B1, COX6C, COX7C, COX8A, CTSB, CXCR4, CXXC5, CYBA, DAD1, DDIT4, DDT, DES, DHRS3, DUSP1, DYNLL1, EEF1A1, EEF1B2, EEF2, EID1, EIF3D, EIF3E, EIF3H, EIF3L, EIF3M, EIF4A1, EMP3, ENO1, ERH, ESD, EZR, FKBP1A, FLNA, FOS, FOSB, GAPDH, GDI2, GNA15, GNG5, GSN, GSTK1, H1-3, H3-3A, HCST, HIGD2A, HLA-A, HLA-B, HLA-C, HLA-DRA, HLA-DRB1, HMGA1, HMGB1, HSP90AB1, HSPD1, IER2, IRX1, ITM2B, ITM2C, JUNB, LAPTM5, LCP1, LDHA, LDHB, LGALS1, LMNA, LMO2, LRRFIP1, LY6E, MACROH2A1, MDH1, MED13L, MLC1, MPG, MPPED2, MRPL33, MS4A6A, MSN, MT-ATP6, MT-CO1, MT-CO2, MT-CO3, MT-CYB, MYH9, MYL12A, MYL12B, MYL6, MZB1, NACA, NCF1, NCOR2, NDUFB11, NDUFS5, NIBAN3, NKG7, NPM1, NUDT5, OAZ1, PARVB, PCDH9, PDIA6, PFKL, PFN1, PGK1, PIM3, PKM, PLP2, POMP, PPIA, PPP1R14A, PRDX1, PRSS57, PSMA1, PSMA4, PSMB1, PSMB3, PTGES3, PTH1R, PTMA, PTPN6, RAB8A, RAC2, RACK1, RAN, RGS2, RHOA, RHOC, RNF130, RPL13, RPL14, RPL18A, RPL19, RPL22, RPL23, RPL24, RPL26, RPL27A, RPL29, RPL31, RPL32, RPL34, RPL35, RPL35A, RPL36AL, RPL38, RPL39, RPL4, RPL5, RPL6, RPL7, RPL7A, RPL8, RPLP0, RPLP1, RPS13, RPS14, RPS15, RPS15A, RPS18, RPS2, RPS20, RPS23, RPS24, RPS27L, RPS3A, RPS4X, RPS5, RPS6, RPS7, RPS8, RPS9, RSL1D1, RUNX1, S100A10, S100A13, S100A4, S100A6, SBDS, SEC11A, SEC61B, SERPINB1, SLC25A3, SLC25A6, SNRPE, SNU13, SNX3, SPCS1, SRGN, SRSF2, SSR2, SUB1, SUMO2, SYNGR1, TAGLN2, TALDO1, TBCA, TCL1A, TGFB1, TIMP1, TKT, TPI1, TPM3, TPM4, TPT1, TRA2B, TUBB, TUFM, TXN, TYROBP, UBA52, UBE2L3, UHRF1, UQCRB, UQCRH, VDAC1, VIM, WASF1, XBP1, ZFP36

Column: bloodBLD2021013442-suppl2.xlsx-Mature_B-like_blast-GeneName
Caption: Click here for additional data file
Genes (72): ACTB, ACTG1, AFF3, ANXA1, ANXA2, ARPP21, ATP5F1A, ATP5F1B, BRI3, BTF3, C1QTNF4, CAP1, CCN2, CCNA1, CD24, CD37, CD52, CD63, CD69, CD99, CFL1, CLEC2B, CLIC1, COL19A1, CYBA, DDIT4, DES, EEF1A1, EEF2, EIF3L, EMP3, ENO1, GAPDH, GPX4, GSTP1, HLA-DQB1, HMGA1, HMGB1, ID2, IRX1, JUN, LDHA, LDHB, LGALS1, LMNA, LTB, MACROH2A1, METRNL, MS4A1, MT-CO1, MYADM, NKG7, PFN1, PRDX1, PRSS57, PTMA, RALGPS2, RPL4, RPL5, RPS4Y1, RPS6, S100A10, S100A16, S100A4, S100A6, SOX4, SRGN, TCF4, TPI1, TPM3, TPM4, VIM

Column: bloodBLD2021013442-suppl3.xlsx-Progenitor-like_Blast-TF
Caption: Click here for additional data file
Genes (5): CBFB, HSF1, NR3C1, RUNX1, RUNX2

Column: bloodBLD2021013442-suppl3.xlsx-Pre-pro-B-like_Blast-TF
Caption: Click here for additional data file
Genes (20): BACH1, BACH2, BCL11A, CBFB, E2F3, FOS, FOSB, FOSL2, ID3, IRF4, JUN, JUNB, JUND, NR3C1, PKNOX1, RUNX2, SMARCC1, SPIB, TCF3, TCF4

Column: bloodBLD2021013442-suppl3.xlsx-Pro-B-like_Blast-TF
Caption: Click here for additional data file
Genes (20): BACH1, BACH2, BATF, CBFB, ESRRA, FOS, FOSB, FOSL2, IRF4, JDP2, JUN, JUNB, JUND, MAFF, MAFK, NFE2L2, NR3C1, RUNX2, SMARCC1, TCF7

Column: bloodBLD2021013442-suppl3.xlsx-Pre-B-like_Blast-TF
Caption: Click here for additional data file
Genes (20): BACH1, BACH2, ESRRA, FOS, FOSB, FOSL2, FOXJ3, FOXK2, FOXO1, FOXO3, JUN, JUNB, JUND, KLF9, MAFK, NFE2L2, POU2F1, POU2F2, SMARCC1, TFEB

Column: bloodBLD2021013442-suppl3.xlsx-Immature_B-like_blast-TF
Caption: Click here for additional data file
Genes (8): FOXN3, FOXO3, IRF4, LMO2, NR4A2, SPIB, TCF4, XBP1

Column: bloodBLD2021013442-suppl3.xlsx-Mature_B-like_blast-TF
Caption: Click here for additional data file
Genes (13): BACH1, BACH2, ETS1, ETV5, FOS, FOSB, FOSL2, HMG20B, HOXA9, JUN, JUNB, JUND, SMARCC1

Column: bloodBLD2021013442-suppl5.xlsx-HSC_MPPvsHSC_MPP-like-gene
Caption: Click here for additional data file
Genes (153): ADAR, ALDH1A1, ANKRD28, ANXA1, APLP2, AREG, ARPC5L, ATRX, B2M, BAALC, BTG1, BTG3, C1QTNF4, CAVIN2, CCDC85B, CCNL1, CD44, CD63, CD74, CD82, CD99, CDKN2D, CHD2, CITED2, CXCL2, CYLD, DBI, DDX5, DDX6, DUT, DYNLL1, EIF1, EIF1B, EIF5A, EMP3, EREG, ETS2, FMNL1, FNIP1, FOS, FOSB, FOSL2, FTH1, GBP2, GBP4, GIMAP7, GNA15, GNG11, H2AC11, H2AC12, H2BC15, H3-3A, H3-3B, H4C3, HEBP2, HLA-A, HLA-B, HLA-C, HLA-DPA1, HLA-DQA2, HLA-DRB5, HLA-E, HMGB2, IDS, IER5, IFI44L, IFI6, IKZF1, IREB2, IRF1, IRF9, JUN, KANSL1, KLF10, KLHL24, KMT2E, LAPTM5, LDLR, LEPROT, LGALS1, LTB, LY6E, MAFF, MARCKS, MCL1, MDM4, MLLT3, MT-CO1, MT-ND4, MT-ND5, MTURN, NFKBIA, NFKBIZ, NKTR, NR4A1, NR4A2, NUCLEOLIN, PABPN1, PARP1, PCDH9, PDE4B, PIK3IP1, PLAC8, PNN, POLR2B, PRDX1, PRSS2, PRSS57, PTGER4, PTMS, PTP4A2, RC3H2, RELB, RICTOR, RILPL2, RNF7, RPL23, RPS26, RPS8, S100A10, SAT1, SF1, SH3BGRL3, SMIM24, SOCS2, SOX4, SPINK2, SPRY1, SQSTM1, SRGN, STAT1, STK17B, SYF2, TAF9, TAGLN2, TALDO1, TAPBP, TFPI, TLE5, TMSB10, TMSB4X, TNFSF10, TP53INP1, TSC22D1, TUBB, TXNIP, UBALD2, UBB, UBC, UBE2D3, USP15, VMP1, ZNF90

Column: bloodBLD2021013442-suppl5.xlsx-LMPPvsLMPP-like-gene
Caption: Click here for additional data file
Genes (163): ABRACL, ACTG1, ANXA2, APBB1IP, APLP2, AREG, ARF1, ARHGDIB, ATP5MC1, AVP, B2M, BAALC, BST2, C1QTNF4, CALM2, CCNL1, CD37, CD44, CD52, CD63, CD74, CD82, CD99, CDKN2D, CHD2, CIRBP, CLEC11A, CLEC2B, CREBRF, CST3, CXCL8, CYLD, DAZAP2, DDX5, DDX6, DEK, DNMT1, DNTT, DUT, DYNLL1, EEF2, EIF1, EIF1B, EIF5A, EMP3, EREG, ETS2, EVL, FABP5, FLT3, FMNL1, FNIP1, FOS, GBP2, GBP4, GNA15, H1-3, H2AZ1, H4C3, HES4, HLA-A, HLA-B, HLA-C, HLA-DPA1, HLA-E, HMGB2, HSPB1, HSPD1, ID2, IER5, IFI44L, IFI6, IGLL1, IKZF1, IRF1, ISG15, JUND, KANSL1, KHDC4, KLF10, KLHL24, KMT2E, LAPTM5, LARS1, LEPROT, LST1, LTB, LY6E, MAP3K8, MARCKS, MBOAT7, MEX3C, MGST1, MLF2, MLLT3, MPO, MRPL51, MSI2, MT-ND5, MT2A, MTIF3, MTURN, NAP1L1, NASP, NDUFB2, NFKBIZ, NOP53, NPW, NUCB2, NUCKS1, NUCLEOLIN, PCLAF, PDE4B, PIM1, PLEK, PNN, PRDX1, PRDX3, PRKDC, PTMS, PTP4A2, PTPN6, PYCARD, RICTOR, RPA3, RPL23, RPS10, RPS26, RPS28, RPS8, RSRP1, S100A10, SAT1, SEM1, SF1, SH3BGRL3, SMC1A, SMIM24, SOCS2, SPCS2, SQSTM1, SRGN, STAT1, STMN1, SYF2, TAGLN2, TAPBP, TCF4, TGFB1, TLE5, TMSB10, TMSB4X, TNFSF13B, TP53INP1, TUBA1A, UBALD2, UBC, UBE2D3, USP15, VIM, VMP1, XRCC5, ZNF90

Column: bloodBLD2021013442-suppl5.xlsx-CLPvsCLP-like-gene
Caption: Click here for additional data file
Genes (29): ANKRD28, BTG1, CCNL1, CHD2, CLEC2B, DDX5, DEK, EIF1, H2AC4, H2BC14, HES4, HLA-DRB5, IER5, ISG20, LAPTM5, MLLT3, NFKBIA, NFKBIZ, PDE4B, PIK3IP1, PPP1R15A, PRDX1, S100A10, SAT1, SH3BGRL3, SOCS2, UBC, VMP1, YWHAB

Column: bloodBLD2021013442-suppl5.xlsx-GMPvsGMP-like-gene
Caption: Click here for additional data file
Genes (76): AREG, ASPM, ATP5F1B, BST2, CCNL1, CCT3, CD82, CD99, CDK1, CDKN3, CITED2, CLEC2B, CLIC1, CNBP, CP, CRIP1, CXCL8, DDX49, DUSP1, EIF3I, EIF4A2, EIF5A, ENO1, FHL1, GTF3A, H2AC6, H4C3, HBEGF, HLA-DRB5, HSP90AA1, HSPA8, IER5, IFI44L, IFI6, IGFBP7, IL1B, ISG15, KLF10, KLF6, LAMP1, LDHA, LY6E, MBOAT7, MIS18BP1, MT-ND5, MX1, NFKBIA, NFKBIZ, PHB1, PLIN2, PNN, PPP1R15A, PSME1, RAC2, RHOH, RNASE2, RPL12, RPL39, RPL4, RPLP1, RPS28, RSRP1, S100A10, SAT1, SOCS2, SOX4, SYTL1, TAGLN2, TOP2A, TSC22D3, TUBB6, UBC, UBE2C, UBE2L6, VIM, XRCC6

Column: bloodBLD2021013442-suppl5.xlsx-MEPvsMEP-like-gene
Caption: Click here for additional data file
Genes (72): ACTG1, ANXA2, APOC1, AREG, ATF4, ATP5F1B, CA1, CCNL1, CD36, CD63, CD82, CENPF, CXCL2, CYTL1, DYNLL1, EIF1, EIF3D, EIF4H, EMP3, ENO1, FOS, H1-3, H1-4, H3-3B, H4C3, HES6, HLA-A, HLA-B, HLA-C, HLA-DRB5, HLA-E, HMGA1, HMGB2, HSP90AA1, IER5, IFI6, IRF1, JUN, JUND, KIF2A, LAPTM4B, LAPTM5, LMNA, LTBP1, LY6E, MEF2C, MLLT3, MPO, NR4A1, NR4A2, PDLIM1, PNN, PRSS57, PTBP3, RGS10, RHOG, RICTOR, RPL23, RPL4, RPS8, S100A10, SAT1, SERPINB6, SRGN, TAGLN2, TMPO, TSC22D1, UBC, UBE2D3, VIM, ZFP36L2, ZNF90

Column: bloodBLD2021013442-suppl7.xlsx-HSPC_means_CellphoneDB-gene_a; bloodBLD2021013442-suppl7.xlsx-HSPC_pvalues_CellphoneDB-gene_a
Caption: Click here for additional data file
Genes (246): ACKR2, ADCYAP1, ADGRG5, ADORA2B, ADORA3, ADRB2, ALOX5, ANGPT2, ANXA1, APP, AVP, AXL, BMP2, BMP8B, BTLA, C5, C5AR1, CADM1, CCL25, CCL3, CCL3L1, CCL4, CCL4L2, CCL5, CCR1, CCR10, CD160, CD1D, CD2, CD200, CD226, CD27, CD28, CD40, CD40LG, CD44, CD46, CD47, CD48, CD52, CD55, CD6, CD70, CD72, CD74, CD96, CD99, CDH1, CER1, CLEC2B, CMKLR1, COL11A2, COL14A1, COL16A1, COL18A1, COL19A1, COL1A1, COL24A1, COL2A1, COL4A1, COL4A4, COL4A5, COL5A1, COL5A2, COL5A3, COL6A2, COL6A3, COL6A5, COL8A1, COL8A2, COL9A2, COL9A3, COPA, CRLF2, CRTAM, CSF1, CSF1R, CTLA4, CXADR, CXCL1, CXCL2, CXCL3, CXCL8, CXCR1, CXCR6, DLK1, DLL1, DSC2, EFNA1, EFNA3, EFNA4, EFNB2, EPHA1, EPHA4, EPHB1, EPHB2, EPHB3, EPHB4, EPHB6, EPOR, ERBB3, ESAM, F11R, FAM3C, FAS, FBN1, FCER2, FFAR2, FGF18, FGF7, FGFR1, FGFR3, FLT1, FLT3, FN1, GALR2, GALR3, GDF11, GDF9, GH1, GP1BA, GPR19, GPR75, GRIN2D, GRN, HGF, HLA-A, HLA-B, HLA-C, HLA-DPA1, HLA-DPB1, HLA-DRB1, HLA-E, HLA-F, HLA-G, ICAM1, ICAM2, ICAM3, ICAM4, ICOSLG, IDE, IFNG, IFNL1, IL15, IL16, IL1B, IL6, INSL3, JAG1, JAM2, JAM3, KIR2DL3, KISS1, KIT, KLRB1, KLRG2, LAIR1, LAMA3, LAMC1, LAMP1, LGALS9, LILRA4, LRP1, LRP5, LRP6, LTA, LTBR, MADCAM1, MDK, MERTK, MIF, NCR3, NECTIN1, NECTIN2, NMU, NOTCH1, NOTCH2, NOTCH4, NPR2, NPR3, NRG2, NRP1, NRP2, NRTN, NTRK1, OXT, PDCD1, PDGFB, PDGFRB, PECAM1, PF4, PGRMC2, PLAUR, PLD2, PLXNB1, PLXNB2, PLXNC1, PODXL, POMC, PPBP, PROS1, PTGER3, PTGIR, PTPRC, PVR, RLN1, RLN2, SCGB3A1, SCT, SELL, SELP, SEMA4A, SEMA7A, SIRPA, SPP1, TBXA2R, TEK, TFRC, TG, TGFB1, TGFB3, THBS1, THY1, TIGIT, TNF, TNFRSF10A, TNFRSF10B, TNFRSF10C, TNFRSF13B, TNFRSF13C, TNFRSF17, TNFRSF1A, TNFRSF1B, TNFSF10, TNFSF11, TNFSF12, TNFSF13, TNFSF14, TNFSF15, TNFSF4, TNFSF9, TSLP, TYRO3, VEGFA, VIP, VSTM1

Column: bloodBLD2021013442-suppl7.xlsx-HSPC_means_CellphoneDB-gene_b; bloodBLD2021013442-suppl7.xlsx-HSPC_pvalues_CellphoneDB-gene_b
Caption: Click here for additional data file
Genes (223): ACKR4, ADGRE5, ADGRG3, ADGRG5, ADRB2, AIMP1, ALCAM, ALOX5AP, AMH, ANGPT1, APP, AREG, ARF1, ASGR1, AXL, BAG6, BMP2, BMP3, BMP4, BMP6, BMPR1A, BST2, BTC, C5AR1, C5AR2, CADM1, CCL23, CCL28, CCL3, CCL3L1, CCL4, CCL4L2, CCL5, CCR1, CCR4, CCR5, CCR9, CD200R1, CD22, CD226, CD24, CD244, CD274, CD34, CD38, CD40LG, CD44, CD47, CD58, CD70, CD86, CD96, CELSR2, CELSR3, CKLF, CLEC2D, CNR2, COLEC12, COPA, CR2, CSF1, CXCL16, CXCR1, CXCR2, CXCR3, DAG1, DLK1, DLL3, DLL4, DPP4, DSG2, EFNA3, EFNA4, EFNB1, EFNB2, ENHO, ENTPD1, EPHA1, EPHA4, EPHB1, EPHB2, EPHB3, EPHB4, ERBB3, ERFE, ESAM, FAM3B, FAM3C, FAS, FASLG, FGF7, FGF9, FGFR1, FGFR3, FLT1, FLT3LG, FPR1, FPR2, GAL, GAS6, GDF11, GHRL, GPI, GRIN2C, GRN, HAVCR2, HBEGF, HLA-E, HRH1, ICOS, IDE, IL10, IL15, IL15RA, IL16, IL18, IL1B, IL1RN, IL24, IL6, IL7, INHBA, INHBB, INSL3, ITGAL, JAG1, JAG2, JAM3, KIR2DL1, KIR2DL3, KIR3DL1, KIR3DL2, KISS1R, KITLG, KL, KLRC1, KLRC2, KLRF1, KLRG1, KLRK1, LCK, LILRB1, LILRB2, LILRB4, LRP1, LTB, LTBR, MARCO, MC1R, MICA, MICB, MIF, MRC1, MRC2, NAMPT, NCAM1, NCR3LG1, NECTIN1, NECTIN2, NECTIN3, NMUR1, NOTCH1, NOTCH2, NOTCH4, NPPC, OGN, OXTR, PDGFD, PDGFRB, PILRA, PLAUR, PLXND1, PRLR, PTGER4, PTPRK, PTPRS, RARRES2, RIPK1, RPS19, RXFP1, SELL, SELPLG, SEMA3C, SEMA4C, SEMA4D, SEMA7A, SIGLEC10, SIRPA, SIRPG, SLC1A5, SLC7A1, SMO, SORL1, SORT1, SPN, TEK, TGFBR3, TIGIT, TNF, TNFRSF10D, TNFRSF11A, TNFRSF12A, TNFRSF14, TNFRSF17, TNFRSF1A, TNFRSF1B, TNFRSF25, TNFRSF4, TNFRSF9, TNFSF10, TNFSF13, TNFSF13B, TNFSF9, TYRO3, ULBP2, VEGFA, VEGFB, VIPR1, VIPR2, VSIR, VSTM1, WNT5B, YARS1

Column: bloodBLD2021013442-suppl7.xlsx-HSPC-like_means_CellphoneDB-gene_a; bloodBLD2021013442-suppl7.xlsx-HSPC-like_pvalues_CellphoneDB-gene_a; bloodBLD2021013442-suppl7.xlsx-Blasts_means_CellphoneDB-gene_a; bloodBLD2021013442-suppl7.xlsx-Blasts_pvalues_CellphoneDB-gene_a
Caption: Click here for additional data file
Genes (295): ACKR2, ACVR2A, ADGRG5, ADGRL1, ADIPOQ, ADM, ADORA2A, ADORA2B, ADORA3, ADRB2, ALOX5, ANXA1, APP, ASGR2, AVP, AXL, BDNF, BMP2, BMP7, BMP8B, BTLA, C3, C5, C5AR1, CADM1, CCL25, CCL3, CCL3L1, CCL4, CCL4L2, CCL5, CCR1, CCR10, CCR4, CCR6, CD160, CD1D, CD2, CD200, CD226, CD27, CD28, CD40, CD40LG, CD44, CD46, CD47, CD48, CD52, CD55, CD6, CD70, CD72, CD74, CD80, CD96, CD99, CDH1, CEACAM1, CEACAM6, CLEC2B, CMKLR1, CNR2, COL11A2, COL15A1, COL18A1, COL19A1, COL1A1, COL22A1, COL24A1, COL27A1, COL2A1, COL4A2, COL4A3, COL4A4, COL5A1, COL5A2, COL5A3, COL6A1, COL6A2, COL6A3, COL6A5, COL7A1, COL8A1, COL8A2, COL9A2, COL9A3, COPA, CRLF2, CRTAM, CSF1, CSF1R, CSF3, CSPG4, CTLA4, CXADR, CXCL10, CXCL2, CXCL3, CXCL8, CXCR1, CXCR3, CXCR6, DLK1, DLL1, DLL3, DLL4, DSC1, DSC2, EDA, EFNA1, EFNA3, EFNA4, EFNA5, EFNB2, EPHA1, EPHA2, EPHA4, EPHB1, EPHB2, EPHB3, EPHB4, EPHB6, ERBB3, ESAM, F11R, FAM3C, FAS, FBN1, FCER2, FFAR2, FGF17, FGF18, FGF5, FGF7, FGFR1, FGFR4, FLT1, FLT3, FLT4, FN1, FPR2, FZD9, GAL, GALR2, GALR3, GDF11, GDF9, GH1, GP1BA, GPR19, GPR37L1, GPR75, GRIN2B, GRIN2D, GRN, HGF, HLA-A, HLA-B, HLA-C, HLA-DPA1, HLA-DPB1, HLA-DQB2, HLA-DRB1, HLA-E, HLA-F, HLA-G, IAPP, ICAM1, ICAM2, ICAM3, ICAM4, ICOSLG, IDE, IFNG, IFNL1, IL15, IL16, IL1B, IL6, INHBC, INHBE, INSL3, JAG1, JAM2, JAM3, KIR2DL3, KISS1, KLRB1, KLRG2, L1CAM, LAIR1, LAMA3, LAMC1, LAMP1, LGALS9, LILRA4, LRP1, LRP5, LRP6, LTA, LTBR, MADCAM1, MDK, MERTK, MIF, MST1, MSTN, NAMPT, NCAM1, NCR3, NECTIN1, NECTIN2, NGFR, NOTCH1, NOTCH2, NOTCH3, NOTCH4, NPPA, NPR1, NPR2, NPR3, NRG1, NRG2, NRP1, NRP2, NTRK1, OXT, PDCD1, PDGFB, PDGFRB, PECAM1, PF4, PGRMC2, PLAUR, PLD2, PLXNB1, PLXNB2, PLXNC1, PODXL, POMC, PPBP, PRL, PTGER3, PTGIR, PTPRC, PVR, RLN1, RLN2, SCGB3A1, SCT, SELL, SELP, SEMA3E, SEMA4A, SEMA7A, SIRPA, SPN, SPP1, TBXA2R, TFRC, TG, TGFB1, TGFB2, TGFB3, THBS1, THY1, TIGIT, TNC, TNF, TNFRSF10A, TNFRSF10B, TNFRSF13B, TNFRSF13C, TNFRSF17, TNFRSF1A, TNFRSF1B, TNFRSF8, TNFSF10, TNFSF11, TNFSF12, TNFSF13, TNFSF14, TNFSF15, TNFSF4, TNFSF9, TSLP, TYRO3, VCAM1, VEGFA, VGF, VSTM1, WNT7A, WNT7B, XCL1

Column: bloodBLD2021013442-suppl7.xlsx-HSPC-like_means_CellphoneDB-gene_b; bloodBLD2021013442-suppl7.xlsx-HSPC-like_pvalues_CellphoneDB-gene_b; bloodBLD2021013442-suppl7.xlsx-Blasts_means_CellphoneDB-gene_b; bloodBLD2021013442-suppl7.xlsx-Blasts_pvalues_CellphoneDB-gene_b
Caption: Click here for additional data file
Genes (291): ACKR4, ACVR2B, ADGRE5, ADGRG3, ADGRG5, ADGRV1, ADIPOQ, ADRB2, AIMP1, ALCAM, ALK, ALOX5AP, AMH, APP, AREG, ARF1, ASGR1, BAG6, BDNF, BMP2, BMP3, BMP4, BMP6, BMP7, BST2, C3AR1, C5AR1, C5AR2, CADM1, CAMP, CCL17, CCL20, CCL23, CCL27, CCL28, CCL3, CCL3L1, CCL4, CCL4L2, CCL5, CCR1, CCR4, CCR5, CCR9, CD200R1, CD209, CD22, CD226, CD24, CD244, CD274, CD34, CD38, CD40LG, CD44, CD47, CD58, CD70, CD80, CD86, CD96, CEACAM6, CELSR2, CELSR3, CKLF, CLEC2D, CLEC4M, CNR2, COLEC12, COPA, CR2, CSF1, CSF3, CSF3R, CXCL16, CXCR1, CXCR2, CXCR3, DAG1, DLK1, DLL3, DLL4, DPP4, DSG2, EDA2R, EDAR, EFNA3, EFNA4, EFNA5, EFNB1, EFNB2, ENHO, ENTPD1, EPHA1, EPHA2, EPHA4, EPHA7, EPHB1, EPHB2, EPHB3, EPHB4, ERBB3, ERFE, ESAM, F11R, FAM3B, FAM3C, FAS, FASLG, FGF23, FGF5, FGF7, FGF8, FGF9, FGFR1, FGFR4, FLT1, FLT3LG, FLT4, FPR1, FPR2, FZD1, FZD5, GAL, GALR1, GAS6, GDF11, GDF7, GDNF, GHR, GHRL, GPI, GPRC5B, GRIN2B, GRIN2C, GRN, HAVCR2, HBEGF, HLA-E, HRH1, ICOS, IDE, IL10, IL11, IL13, IL15, IL15RA, IL16, IL17C, IL18, IL1A, IL1B, IL1RN, IL2, IL24, IL34, IL36G, IL37, IL6, IL7, INHBA, INHBC, INHBE, INSL3, ITGAL, JAG1, JAG2, JAM3, KIR2DL1, KIR2DL3, KIR3DL1, KIR3DL2, KISS1R, KLRC1, KLRC2, KLRF1, KLRG1, KLRK1, L1CAM, LCK, LDLR, LGR4, LILRB1, LILRB2, LILRB4, LRP1, LSR, LTB, LTBR, MARCO, MC1R, MICA, MICB, MIF, MRC1, MRC2, MRGPRX2, MS4A4A, MST1R, MSTN, NAMPT, NCAM1, NCR3LG1, NECTIN1, NECTIN2, NECTIN3, NECTIN4, NETO2, NOTCH1, NOTCH2, NOTCH3, NOTCH4, NPPC, NPR1, NPR2, NPR3, NRG1, NTRK1, OGN, OXTR, P2RY6, PDCD1LG2, PDGFC, PDGFD, PDGFRB, PGF, PILRA, PLAUR, PLXND1, PRL, PRLR, PSAP, PTGER4, PTPRK, PTPRR, PTPRS, RAET1E, RARRES2, RIPK1, RPS19, RXFP1, SCGB3A1, SELL, SELPLG, SEMA3A, SEMA3C, SEMA3F, SEMA4C, SEMA4D, SEMA4G, SEMA7A, SIGLEC1, SIGLEC10, SIRPA, SIRPG, SLAMF1, SLC1A5, SLC7A1, SMO, SORL1, SORT1, SPN, TGFBR3, TIGIT, TNF, TNFRSF10D, TNFRSF11A, TNFRSF12A, TNFRSF14, TNFRSF17, TNFRSF1A, TNFRSF1B, TNFRSF25, TNFRSF4, TNFRSF9, TNFSF10, TNFSF13, TNFSF13B, TNFSF8, TNFSF9, ULBP1, ULBP2, VEGFA, VEGFB, VIPR1, VSIR, VSTM1, WNT11, WNT5B, WNT7A, YARS1

Column: bloodBLD2021013442-suppl6.xlsx-TRNtable_HSC_MPP-like-TF
Caption: Click here for additional data file
Genes (17): FOS, FOSB, IRF1, IRF3, IRF7, IRF9, JUN, JUNB, JUND, NFKB1, POU2F2, REL, RELA, RELB, STAT1, STAT3, STAT5A

Column: bloodBLD2021013442-suppl6.xlsx-TRNtable_HSC_MPP-like-gene_name
Caption: Click here for additional data file
Genes (29): B2M, BAALC, C1QTNF4, CD74, CITED2, EMP3, EREG, FOS, GIMAP7, H3-3A, H4C3, HLA-A, HLA-B, HLA-C, HLA-DRB5, KLF10, MLLT3, NFKBIA, NFKBIZ, NR4A1, PRDX1, S100A10, SH3BGRL3, SOCS2, SRGN, TMSB4X, TNFSF10, TXNIP, UBC
